Paper: PMC7199843
Source: Rummagene, which extracts columns of genes from supplementary tables. Genes are given as human symbols even where the study used another organism, and not in the table's order.

Column: v1.xml-Table_1-Mechanisms
Genes (5): NT5E ANKH AHSG ABCC6 SPP1
